Paper: PMC11150670
Gene lists read by software from the paper's tables and supplementary files (Rummagene). Names were converted to human gene symbols, whatever the organism studied; row order is not kept.

Column: Table2.docx-0-Results_1
Genes (75): BRCA1, SIX5, NRF1, PBX3, RAD21, MYOD1, TCF3, E2F4, FOS, FOSL2, HNF4A, NFYB, SMC3, EGR1, CTCF, UBTF, IRF1, POU5F1, CBX3, GABPA, PPARD, RELA, TP63, ZNF384, EZH2, GATA2, CREB1, E2F6, BCLAF1, PPARG, CHD1, RUNX1, NFIC, ZEB1, MAX, TAF7, E2F1, CEBPD, ATF2, RCOR1, FOXA2, TAF1, SIN3A, ZBTB7A, SPI1, FOXM1, USF2, MYC, ZBTB33, USF1, SALL4, SMAD4, FLI1, AR, TCF7L2, YY1, ESR1, KLF4, NFYA, TRIM28, SOX2, NFE2L2, ZMIZ1, BCL3, SP2, IRF3, NELFE, TP53, REST, SP1, ELF1, SUZ12, NANOG, GATA1, PML

Column: Table2.docx-1-Results_1
Genes (196): MELK, PRKD2, TNK2, NLK, CSK, IKBKB, MARK4, BTK, PIM2, RIPK3, ROCK1, CDK16, CHEK2, JAK3, EIF2AK2, RIPK1, PLK1, MAP2K4, AKT1, MAPKAPK2, CDK4, AXL, ALK, MAST4, MAP2K6, LCK, ROR1, CDK1, CAMK2A, PRKACB, CLK2, CSNK1G1, LRRK2, KIT, EGFR, TGFBR2, TAOK3, PIM3, PAK6, UHMK1, HIPK2, PBK, SLK, IKBKE, TRIB3, CSNK1E, JAK1, CAMK2G, FOXO3, PRKDC, PRKCQ, RPS6KA4, PTK2, MAPK1, FGR, AURKA, DMPK, PKN1, ATM, CSNK2B, PRKAA1, CSNK2A2, LMTK2, MAP3K1, NEK1, MAST1, HASPIN, STK3, BMPR1B, FGFR3, MAP3K7, MARK3, DYRK3, LRRK1, MAP3K20, PDK1, GRK2, DYRK2, PDK2, MERTK, TYK2, RAF1, LATS2, MAP2K2, TBK1, PRKCA, SRC, MAPK6, JAK2, GRK5, CAMK4, RPS6KA3, PRKCE, MAP3K8, VRK1, DYRK1B, PKD1, CSNK1A1, PIKFYVE, INSR, CAMK2D, TEC, STK11, PRKCG, PTK2B, RPS6KA2, ERBB3, TTK, PRKX, STRADA, PTK6, ABL1, EPHB1, RET, MARK2, MAPK14, CDK5, NEK6, CDK9, ACVR1, CDK6, PRKD1, IGF1R, MAP4K4, ACVR2B, CHUK, CAMKK1, AURKC, MAPK7, PAK1, CHEK1, PRKCD, PDPK1, PLK3, CSNK2A1, FER, LYN, RPS6KA1, RPS6KA5, PRKG1, PNCK, TRIM33, ILK, AURKB, MTOR, SGK1, ATR, AKT2, TLK1, KRIT1, HIPK1, PRRT2, FGFR1, CDK3, MAPK9, PKM, WEE1, PRKCZ, MAP3K3, MAP2K1, EPHA8, IRAK1, PIM1, FYN, TRRAP, SIK1, MAP2K3, PRKCI, MAPK11, PRKCB, ERBB2, CDK12, CDK7, ABL2, CAMKK2, TGFBR1, MAP3K5, TGM2, EPHB3, MAP3K14, MAPK3, CDK8, PKMYT1, GSK3B, PRKACA, POMK, GSK3A, RIPK2, BRD2, CSNK1D, MAPK8, TYRO3, DYRK1A, CDK2, SYK, EPHA1
